Gene lists read by software from the paper's tables and supplementary files (Rummagene). Names were converted to human gene symbols, whatever the organism studied; row order is not kept.

Genes (729): OLIG1 NKX1-2 GZF1 NFE2 BACH2 HBP1 TFAP2E SPI1 NR2F2 MLX TAL2 BHLHE23 SP2 RAX2 SIX5 CEBPD RORA EMX1 EGR4 LMX1A SNAI3 RXRG DLX3 FOXO4 STAT3 TFCP2 TGIF1 SP9 HOXA6 NFYB HLF HOXC10 FOXF2 PRRX1 IRX2 HOXD10 FOXN2 FOXJ1 NR6A1 LIN54 NR1H3 ZNF691 CENPB HOXB5 HSFY2 SPDEF HOXB8 GLIS1 ATOH7 NR3C2 TBX20 IRX3 NHLH1 TBXT ZBTB14 NRF1 TP53 HIVEP3 FOXD1 ZIC1 TGIF2LY ZNF628 MBD2 ARNT2 FOXP4 ARID3B TRIM63 CCDC6 CBX5 NR2E3 ATF2 E2F7 TAF1 SPIB PKNOX1 BRCA1 TEAD4 HOXA7 SOX4 BBX IRF7 EOMES ISL2 HOXB2 KLF12 POU2F3 ARID5A SMAD4 SIN3A OTX2 RUNX2 DMRT3 ZNF410 SMARCC1 E2F1 GATA4 ZSCAN26 SOX3 HOXC12 SPZ1 NKX2-3 ZEB1 REL NAIF1 E4F1 SHOX ALX1 HERPUD1 TEF POU4F3 YY2 HOXD12 IRX5 POU4F2 HOXA3 FOXH1 HMG20B GFI1B NFE2L1 CEBPB ZNF423 VAX1 TBX5 NFATC1 ERG BSX PKNOX2 HOXC9 ZNF683 MITF TFDP1 ZIC3 ETV1 NKX2-2 OVOL1 USF2 DNMT1 IRX4 HMGN3 GSX1 IKZF2 NFYA RARA FOXO1 FOXC2 SMAD1 NPAS4 SNAI2 CEBPG IRF1 SP4 MZF1 IKZF1 PRDM16 HNF4G ZBTB7B NKX6-1 ETV2 HHEX TOPORS KLF5 ZNF652 FOXD3 HOXA11 EVX1 NFIC ONECUT1 FOXG1 SMC3 GLI1 IRF3 ARNT NR1D2 IRF9 ZIC2 TP73 CHD1 RFX3 HIF1A CCNT2 LHX2 SP100 MYBL1 BATF NPAS3 HOXC5 ZNF75A NPAS2 MESP2 NKX3-1 ARID3A TBP SOX14 BARHL1 RORB EZH2 BMAL1 MYC NFATC2 KDM2B KLF14 TCF3 LHX5 BATF3 POU5F1 TBX1 TEAD3 ETS1 LHX9 BHLHE41 RXRA TRIM28 LHX1 RFX5 FOXA2 ZBED1 ZIC5 GMEB2 STAT6 HOXC11 PAX3 TFCP2L1 NKX3-2 PHOX2B HOXB3 KLF15 ZNF282 TERF2 E2F6 NR1H4 NKX2-4 HOXB7 XBP1 ETV6 ARID5B TET1 ZNF8 NR3C1 ZBTB7C MEIS1 FOXP3 PRDM4 PAX5 POU1F1 PBX3 MXI1 LMO2 DMRTC2 HOXA2 PRDM1 HEY2 EBF3 SALL4 CPEB1 FOXL1 CLOCK HDAC2 DUX4 ZBTB12 NFKB1 ELK4 NKX2-5 NOTO NR5A1 BCL6B GSC2 VSX2 JDP2 HOXD1 ID4 DPRX GATA2 CEBPA HSF4 EVX2 FOXJ3 NRL ELF2 ESR2 RHOXF1 UNCX WT1 KLF4 ZFHX2 ESRRB RUNX1 PATZ1 FLI1 DLX1 GBX2 RHOXF2 ELF4 ZNF232 CREB5 NR4A2 SHOX2 ALX3 RELA ZNF263 TEAD2 ZNF384 ATF4 SOX13 MEOX1 EHF ZNF32 HOXD11 BHLHE22 MECP2 RFX2 RBBP5 NR1I3 RXRB PITX2 EP300 FOSL2 VENTX ZNF615 CTCFL SOAT1 VTN HOXA10 SRY MSC FOXB1 HOXB6 SOX5 EMX2 GRHL1 PPARA GUCY2D DLX6 BHLHE40 IRF5 PROP1 IL6 CRX HESX1 NR2C2 ZNF202 ZNF35 SIX6 ZBTB16 JUND MYPOP PARP1 TBX4 HSF1 MAFG HOXA1 MEIS3 ENO1 NKX6-3 ZNF784 HMGA2 BCL6 MNX1 ZFX ATF6 TFAP4 ATF3 E2F2 MAX EGR3 ZSCAN10 ZBTB4 FUBP1 HIC1 EN2 BARHL2 NR2F6 USF1 FOXO6 YY1 ATF5 ZNF281 CHD2 GLIS2 DMRT2 LHX3 SOX11 KMT2A TFAP2B LHX6 HOXD8 ELF1 CDC5L FOXQ1 POU3F2 PURA CBFB RBPJ HAND2 SP8 ESRRA SREBF2 SOX9 UBP1 HOXB13 MEF2B HOXA5 PHOX2A CNOT3 NFYC NKX1-1 SOX17 TLX3 ETV3 PAX7 TCF7 HEY1 RUNX3 EBF1 SMAD3 EGR1 CUX1 NANOGP8 MYOD1 HES7 FOXM1 AP5Z1 NR1I2 TBX15 MEIS2 ELK3 POU3F4 ZBTB42 HMX1 ZKSCAN1 HAND1 ZBTB33 TCFL5 FOSL1 KLF16 TBX21 TAL1 CREB3L2 SOX18 LMX1B HOXD9 HES4 NFKB2 IRF2 BDP1 MEOX2 ETV7 ZIC4 TGIF2LX E2F3 FOXC1 NOBOX DUXA BPTF DLX2 STAT4 ZBTB6 HES1 ATOH1 FOXD2 ZNF148 TCF12 INSM1 ESX1 PITX3 SCRT2 ZNF350 FEZF2 MLXIPL NFE2L2 MYOG PITX1 NKX2-8 TCF4 THAP1 ZBTB18 MGA NFIB DMBX1 SIRT6 MSX1 TAF7 PAX9 OSR1 RFX8 ESRRG E2F4 VAX2 DMRTA2 OLIG3 TBX2 SP1 CEBPE CUX2 HOXC6 CIC ONECUT2 ZFY IRF8 DMRT1 RAX STAT5B FOXJ2 MTERF1 PTF1A RELB PAX1 SATB1 LHX4 HOXB4 TCF7L1 HOXA9 MYBL2 POU3F1 ZSCAN4 TEAD1 MTF1 BARX1 NFIA HNF4A RARG HOXA13 DBX1 CEBPZ OLIG2 IRF6 ISX MSX2 MYF6 OSR2 TCF21 SIX2 BRF1 ZNF219 MAFF NFIX CDX1 ARX SOX2 PLAG1 TFE3 SP5 BARX2 OVOL2 PROX1 FOXO3 ALX4 ZBTB49 CREB3L1 SOX8 HSFY1 BCL11B ZNF740 ZNF143 TBX19 PRRX2 THRB SOX30 ZNF589 TBX22 POU6F2 RFX7 ELF3 FEV DRGX FIGLA ZBTB3 FOXK1 TFEB NEUROD2 HOXB9 PTEN LCOR ATF7 THRA ZFHX3 ZNF333 MEF2D BHLHA15 MAZ HOXA4 DDIT3 BACH1 FOXA1 FOXP1 IRF4 YBX1 STAT1 IKZF3 NEUROG1 GTF2I MIXL1 SOX1 HMGA1 EN1 DMRTA1 JUN TP63 MNT RAD21 ERF HOXC8 TWIST2 SMAD2 MAFB ZNF524 ETV5 DLX4 POU3F3 NR0B1 GCM1 LBX2 ELF5 NFIL3 NKX2-1 HOXC13 MAF MAFA AIRE NFAT5 NANOG ZBTB7A ARID3C SPIC ZNF713 TGIF2 FOXF1 MYCN OTP TBR1 TFAP2A FOXN1 SOX10 HMBOX1 AHR REST HSF2 ATOH8 PLAGL1 BCL11A HOXC4 POLR3A SOX7 POU6F1 NHLH2 AR HINFP CDX2 DEAF1 HLX CTCF DLX5 ZNF274 HOXD13 MESP1 KLF7 LHX8 DBX2 ITGB2 HES5 GSC VDR NKX2-6 GBX1 KLF13 OTX1 STAT2 GSX2 NR2E1 HNF1B LEF1 PBX1 RREB1 PAX6 SCRT1 THAP12 TCF7L2 HMX2 NKX6-2 HMX3 PDX1 ASCL2 IRX6 ETV4 SOX15 VSX1 HOXD3 ZKSCAN3 ZBTB1 GLIS3 SUZ12 HIC2 NR1H2 CREB3 ATF1 GCM2 GFI1 HDX TFEC HNF1A HOMEZ MAFK SCX POU4F1 HLTF FOXI1 RARB GATA6 POU2F2 TBPL2 PAX8 E2F8 TBX3 GMEB1 DBP SOX21 PAX2 ONECUT3 GLI2 NR5A2 SOX12 NEUROG2 SETDB1 TLX2 AFP ZSCAN16 MYB SRF PAX4 THAP11
Column: 13059_2019_1787_MOESM3_ESM.csv--Unnamed_0; 13059_2019_1787_MOESM4_ESM.csv--Unnamed_0
Caption: binding motifs by each method (Fig. 4d, Additional file 1: Figure S9, Additional file **3**)  Table s1. Transcription factor binding site enrichment analysis results: BH-corrected p values. (CSV 48 kb)

Genes (730): TERF2 JUND DMRT1 HNF1B CNOT3 MYOD1 FOXP4 BATF3 MYB PAX7 GZF1 ZSCAN26 ERF GFI1B STAT1 ZBTB1 CREB3L2 ETV3 ZNF263 NKX2-5 CDC5L NFATC2 HES7 MITF USF2 CEBPB HES4 GUCY2D NR4A2 LHX6 ZNF410 ZNF524 ESX1 HIVEP3 RHOXF1 VSX1 CDX1 EN2 IRF5 SOX13 PARP1 SNAI3 TCF12 TBX22 ZFY HNF4G BCL11A TFAP4 SPZ1 ATF2 HLF POU6F2 BBX MTF1 MESP1 MEIS3 E2F1 IRF9 YY1 GCM2 EP300 PITX1 FOXN2 SOX14 HOXD9 DMRTC2 PAX6 TEAD3 ESRRG TP63 FOXP1 PRRX2 KLF15 SIN3A LMX1B FEZF2 FOXO3 ATF7 PHOX2B KLF14 GLI1 MGA THRB OTX2 NFE2 NR1H3 HOXA2 E2F2 HOXA4 MTERF1 SPI1 MBD2 DMRTA2 DBP MAFB ZIC3 KLF16 ZNF713 SRY NHLH2 ZBED1 DMRTA1 TFE3 SMAD2 ZNF32 TLX2 IRF1 HOXC6 ELK4 SOX1 ALX4 AIRE FOXF1 CEBPD FOXD1 TAL1 THRA POU2F2 ZNF143 TBX2 FOXA1 ITGB2 NKX3-1 IKZF1 TFEC MEIS2 E4F1 CHD1 PITX3 HOXB7 MSX1 NEUROG1 GBX2 PRDM1 POU3F2 CTCFL HMX1 INSM1 OTX1 HES1 HESX1 SETDB1 GLI2 IRF6 LHX1 ZNF282 MZF1 CREB3L1 HOXA9 IRX4 HAND1 CBX5 NFKB2 USF1 TFDP1 GSC2 NR1H2 TCF7 RHOXF2 NKX1-1 HOXA11 MAX ETV2 ERG SOX3 ZFHX3 SOX10 HBP1 ZBTB7A VSX2 HIC2 SOX4 OVOL1 HOXA1 CLOCK HINFP IRX2 KLF4 FOXF2 LBX2 IL6 FOXO6 DRGX DUX4 MYCN MYBL2 PURA HNF4A SCRT1 HSF1 HSF2 PTF1A TEAD4 E2F8 MSX2 OLIG1 CHD2 VTN GATA6 TBR1 TEAD1 RXRA NR2E1 NR3C1 ZBTB49 FOXN1 TBPL2 E2F6 DLX6 TGIF1 ZNF683 STAT5B PAX1 PAX9 HMX2 ETV5 ETS1 EZH2 SOX9 MAFG NR5A1 STAT6 RARA HNF1A KDM2B BHLHE40 NR2F2 SP4 WT1 NEUROG2 ATOH1 POU4F3 ZKSCAN1 PAX8 MXI1 NR1I2 BARHL2 RBBP5 DUXA CCNT2 CCDC6 CEBPG IRF3 NKX6-2 HOXB4 BDP1 PBX3 IKZF3 POU3F4 HDX ARNT2 LHX5 POU3F3 NR1I3 GSX2 ZBTB18 RFX8 ELF4 ATF4 HMG20B ELF3 FOXQ1 ETV6 HSF4 ATF5 DBX1 PHOX2A SMAD3 PAX4 THAP11 MIXL1 LHX9 TBX15 RAX GCM1 NFIX NFKB1 HOXD13 HMGN3 THAP12 PKNOX2 NFYB TBX21 RFX5 RAX2 OVOL2 SOX21 RUNX2 GATA4 PAX2 MEF2B ETV4 ATF6 DMRT3 MAFA ETV7 NHLH1 POU2F3 ARID3B PROP1 ZNF8 SHOX TBXT OLIG2 GSX1 ZIC4 TAF7 MAFF HHEX GBX1 NFE2L1 BSX IRF2 ZNF281 THAP1 ZNF219 HOMEZ NFE2L2 POU4F2 MEOX2 PATZ1 ZNF423 UNCX TAF1 RFX7 FEV KLF5 HEY1 DLX4 NKX6-3 FOXD2 BHLHE22 RFX3 PLAGL1 SMC3 HOXA6 LCOR HMX3 ZBTB33 EGR4 STAT3 ASCL2 MYF6 TEF STAT4 CEBPE ONECUT1 RFX2 KLF12 HOXC12 DPRX LEF1 ATF3 ZNF740 SOX30 LIN54 DLX5 ZNF350 TBX20 SIX6 TGIF2 TBX4 SRF NOBOX BRF1 SPIC FOXJ1 HOXC8 HOXD12 ZSCAN4 DBX2 ZBTB7C NFYC PKNOX1 PDX1 ETV1 TGIF2LX AP5Z1 SCX ENO1 MYOG FOSL1 SMAD4 TCF7L2 BCL11B JDP2 BHLHA15 FOXL1 SUZ12 ZNF691 ESRRA OTP DDIT3 SOX8 RBPJ CDX2 HLTF ZKSCAN3 AHR POU4F1 CEBPA NKX2-8 SALL4 SIX5 TCF4 ARX NKX2-3 POU6F1 KMT2A CIC HOXB5 RXRG NR2C2 PITX2 POU5F1 SP9 ATOH8 ARID5B SHOX2 SOX12 NKX2-2 TAL2 TWIST2 PRDM16 TEAD2 BATF ZNF202 RORB ELF5 PBX1 KLF7 EGR1 NEUROD2 HOXA13 CUX2 NKX2-4 RARG LHX2 EBF1 GLIS1 SP1 HDAC2 HIC1 DLX1 XBP1 NR5A2 PAX3 BACH2 CBFB TFAP2E BACH1 NRF1 TBX5 FOXH1 MYF5 DNMT1 SP2 E2F7 SREBF2 NAIF1 SPDEF NR2F6 RUNX1 VAX2 SMAD1 SMARCC1 HOXB6 ZSCAN16 NKX6-1 LHX3 ZBTB3 TCFL5 NFIA TLX3 FOXI1 NFIL3 SOX5 IKZF2 EVX1 PTEN RELB HEY2 MESP2 ZIC5 ALX1 MEOX1 IRX3 ZIC2 NFAT5 HAND2 FOXO1 FOXM1 EMX2 ZBTB7B NPAS3 HOXC5 NR3C2 RELA ESRRB ZNF274 HOXA7 OSR1 HERPUD1 REST SOX2 BHLHE41 SOX18 HOXB8 TFCP2L1 EMX1 CENPB ARNT CREB5 ZBTB16 RREB1 ZFHX2 YBX1 MYBL1 SP5 VAX1 SOAT1 RXRB MYC TFEB SPIB ONECUT3 HES5 MNX1 LMO2 SATB1 IRF8 GMEB2 ZNF615 ALX3 FOXC1 SNAI2 E2F4 EHF IRX6 FOXO4 BHLHE23 OLIG3 RARB TOPORS ZFX PRDM4 FOXD3 TP53 IRX5 HIF1A GRHL1 NANOG TFAP2B ZNF35 VDR ZIC1 ZBTB42 ELK3 ZBTB4 PPARA ID4 NR6A1 NPAS4 GFI1 HOXB3 POU3F1 AFP DMBX1 FLI1 ARID3C OSR2 DLX2 MEF2D ZNF784 POLR3A NRL HOXD3 TBX1 ONECUT2 SP8 GLIS2 REL FIGLA SOX15 FOXP3 ELF2 ZBTB12 MNT HOXB2 TGIF2LY HLX STAT2 MLX HOXC11 MLXIPL HOXB9 FOXG1 ELF1 MAZ TBP ZSCAN10 SCRT2 TCF3 TRIM28 EOMES NPAS2 CEBPZ ZNF333 HMGA1 HOXA10 SOX7 IRF7 HOXD8 TCF21 MAFK RORA YY2 FUBP1 MAF HOXC4 KLF13 FOXJ3 HOXD11 ZBTB6 TRIM63 HOXC13 RUNX3 EN1 EBF3 SOX17 GSC ZNF589 DMRT2 MEIS1 HOXC9 GLIS3 PLAG1 HOXA5 CREB3 NKX2-1 EGR3 E2F3 SOX11 BCL6B NFIB LMX1A MSC NANOGP8 EVX2 FOXK1 TP73 JUN BARHL1 HSFY2 MYPOP FOSL2 AR CPEB1 ARID3A NR2E3 PROX1 CRX ZNF232 HMGA2 NKX2-6 SP100 NKX3-2 ZNF148 NFYA NFATC1 LHX4 TFCP2 ZNF628 POU1F1 ARID5A RAD21 NR1D2 LHX8 ATOH7 TCF7L1 UBP1 PRRX1 GATA2 ESR2 HOXA3 NFIC TBX3 CUX1 IRF4 GTF2I TBX19 NR1H4 BARX2 VENTX TFAP2A FOXJ2 ISX ZNF384 ZBTB14 ZNF75A NOTO CTCF ZEB1 DEAF1 BPTF ISL2 BARX1 BCL6 NKX1-2 BMAL1 DLX3 HOXD1 HOXC10 SIRT6 ATF1 PAX5 HSFY1 HOXD10 SIX2 ZNF652 HOXB13 NR0B1 BRCA1 TET1 GMEB1 MECP2 FOXC2 HMBOX1 FOXB1 FOXA2
Column: 13059_2019_1787_MOESM6_ESM.csv--Unnamed_0
Caption: behavior pattern, and repeated the same binding site enrichment analysis as above (Additional file **6**)  Table s4. BH-corrected p values from the Transcription Factor finding site enrichment analysis of the temporal results. (CSV 40 kb)

Paper: PMC6717970
